Paper: PMC10730823
Gene lists read by software from the paper's tables and supplementary files (Rummagene). Names were converted to human gene symbols, whatever the organism studied; row order is not kept.

Column: 41598_2023_Article_49902.nxml--Cytokines_growth_factors
Caption: patients with ASD, CP, and SB at baseline, we conducted a comprehensive analysis of **2**  Concentration of soluble proteins detected in CSF samples from ASD, CP, and SB patients at baselineAPRILBAFFBDNFBMP-9EGFFGF-2G-CSFGDF-15GM-CSFHGFIFN-γIL-1βIL-2IL-4IL-5IL-6IL-10IL-12p70IL-17AIL-21IL-31IL-33RM-CSFNGF-βPDGFTGF-βTNF-αVEGF
Genes (15): BDNF EGF FGF2 GDF15 GDF2 HGF IL10 IL17A IL2 IL31 IL4 IL5 IL6 TNFSF13B VEGFA

Column: 41598_2023_49902_MOESM1_ESM.docx-0-Cytokines_Growth_factors
Caption: significant changes in the biological liquids of patients with ASD and CP (Supplemental Table **1**)  Supplementary Table 1
Genes (14): BDNF EGF FGF2 GDF15 GDF2 HGF IL10 IL17A IL2 IL31 IL4 IL5 IL6 TNFSF13B
